Paper: PMC10864774
Source: Rummagene, which extracts columns of genes from supplementary tables. Genes are given as human symbols even where the study used another organism, and not in the table's order.

Column: Cell-J-26-51-s01.xlsx-Sheet1-Gene_symbole
Genes (134): ACTG1 AMY2A AMY2B AQP12A AQP12B AQP8 BHLHA15 BRSK2 CCKBR CEL CELA2A CELA2B CELA3A CELA3B CFC1 CLPS CLPSL1 COCH CPA1 CPA2 CPB1 CTRB1 CTRB2 CTRC CTRL CUZD1 EEF1A1 EEF1B2 EEF1G EEF2 ERP27 FBXW12 FOXA3 FTH1 FTL G6PC2 GATM GCG GNMT GP2 GPHA2 GRPR GUCA1C IAPP IL22RA1 INS INS-IGF2 KCNK16 KIRREL2 KLK1 LEFTY1 MATN4 MT-ATP6 MT-ATP8 MT-CO1 MT-CO2 MT-CO3 MT-CYB MT-ND1 MT-ND2 MT-ND3 MT-ND4 MT-ND4L MT-ND5 MT-ND6 NPHS1 ONECUT1 P4HB PDIA2 PLA2G1B PM20D1 PNLIP PNLIPRP1 PNLIPRP2 PPY PRSS1 PRSS2 PRSS3 PTF1A RBPJL REG1A REG1B REG3A REG3G RPL10 RPL10A RPL11 RPL13A RPL17 RPL18 RPL19 RPL21 RPL24 RPL29 RPL3 RPL34 RPL35 RPL4 RPL5 RPL7A RPL8 RPL9 RPLP0 RPLP1 RPLP2 RPS11 RPS12 RPS13 RPS16 RPS18 RPS2 RPS25 RPS27 RPS27A RPS3A RPS4X RPS5 RPS6 RPS7 RPS8 RPSA SCTR SERPINA3 SERPINI2 SLC30A8 SLC39A5 SPINK1 SPSB4 SYCN TEX11 TMED6 TMEM52 TPT1 XBP1
